Paper: PMC11874535
Source: Rummagene, which extracts columns of genes from supplementary tables. Genes are given as human symbols even where the study used another organism, and not in the table's order.

Column: pnas.2416412122.sapp.pdf-1-Genes
Genes (18): EHF, SIM1, FAM156B, MICOS10-NBL1, CALD1, RGPD6, HMSD, TUBB2B, RHOC, FAM13A, EIF3CL, FREM2, SCN3A, TNFAIP2, ADGRG1, AK4, PPAN-P2RY11, H1-0
